Paper: PMC9982632
Source: Rummagene, which extracts columns of genes from supplementary tables. Genes are given as human symbols even where the study used another organism, and not in the table's order.

Column: v1.xml-Table_1-Unnamed_0
Genes (10): SDHB, NF1, RET, SDHA, H3-3A, SDHC, HRAS, VHL, FH, SDHD

Column: v1.xml-Table_1-Other_name
Genes (5): SDHD, RET, SDHC, SDHA, SDHB
